Paper: PMC2885345
Source: Rummagene, which extracts columns of genes from supplementary tables. Genes are given as human symbols even where the study used another organism, and not in the table's order.

Column: 1476-4598-9-107.nxml--Gene
Caption: documented to have a robust and consistent anti-angiogenic activity in vitro at doses between **1**  Selected genes differentially expressed in LNCaP prostate tumor cells after exposure to tasquinimod for 24 hCD36VEGFTHBS1EPAS1NRP2STAB1ANGPT2CDH13HIG2CDKN1CADMFGF1AGERLST1FOXN4JUNDLOXSPP1CXCR4SYKVIMCD44CD74IGFBP3S100A6S100PNUPR1MMP14LTBP2IGFBP7CYP1A1CYP1A2GDF15DDIT3TIPARPTP53INP2MPOIL8RBIL12ASERPINA3
Genes (40): ADM, AGER, ANGPT2, CD36, CD44, CD74, CDH13, CDKN1C, CXCR2, CXCR4, CYP1A1, CYP1A2, DDIT3, EPAS1, FGF1, FOXN4, GDF15, HILPDA, IGFBP3, IGFBP7, IL12A, JUND, LOX, LST1, LTBP2, MMP14, MPO, NRP2, NUPR1, S100A6, S100P, SERPINA3, SPP1, STAB1, SYK, THBS1, TIPARP, TP53INP2, VEGFA, VIM
